Source: Rummagene, which extracts columns of genes from supplementary tables. Genes are given as human symbols even where the study used another organism, and not in the table's order.

Genes (11): HTRA2 PARK7 VPS35 PLA2G6 PINK1 LRRK2 UCHL1 PRKN FBXO7 ATP13A2 GIGYF2
Column: CG-14-486.pdf-30-Locus

Genes (8): LRRK2 PARK7 UCHL1 PLA2G6 PINK1 ATP13A2 VPS35 FBXO7
Column: CG-14-486.pdf-30-Gene

Paper: PMC3924245
